Paper: PMC5405183 (part 3 of 6)
Source: Rummagene, which extracts columns of genes from supplementary tables. Genes are given as human symbols even where the study used another organism, and not in the table's order.

Column: mmc5.xlsx-Data_for_U018-Urine_proteomes_from_U018_acquired_at_three_different_time_points
Caption: Urine proteomes from U002 acquired after two trans-continental travels (3 months apart)
Genes (1884): A2M, A2ML1, AACS, AARS1, ABCB1, ABCB6, ABCC2, ABCC4, ABCF3, ABHD14B, ABHD17B, ABI1, ACAA1, ACAA2, ACACA, ACAD9, ACADM, ACADSB, ACADVL, ACAT1, ACAT2, ACE, ACE2, ACLY, ACO1, ACO2, ACP1, ACP2, ACP3, ACSF2, ACSL1, ACSL4, ACSM2A, ACSM2B, ACTBL2, ACTN1, ACTN4, ACTR1A, ACTR2, ACTR3, ACY1, ACY3, ADAMTS1, ADD1, ADD3, ADGRG2, ADH5, ADH6, ADI1, ADIRF, ADSL, ADSS2, AFG3L2, AFMID, AGL, AGMAT, AGR2, AGRN, AGTRAP, AHCY, AHCYL1, AHCYL2, AHNAK, AHSA1, AHSG, AIDA, AIFM1, AK1, AK2, AKAP7, AKR1A1, AKR1B1, AKR1C3, AKR1E2, AKR7A2, AKR7A3, AKT1, ALAD, ALB, ALDH1A1, ALDH1A3, ALDH1L1, ALDH1L2, ALDH2, ALDH3B1, ALDH4A1, ALDH6A1, ALDH7A1, ALDH8A1, ALDH9A1, ALDOA, ALDOB, ALDOC, ALOX15B, ALPL, AMBP, AMN, AMY2A, AMY2B, ANGPTL2, ANK3, ANKFY1, ANKIB1, ANO6, ANO7, ANPEP, ANXA1, ANXA11, ANXA13, ANXA2, ANXA3, ANXA4, ANXA5, ANXA6, ANXA7, ANXA9, AOC1, AOX1, AP1B1, AP1G1, AP1G2, AP1M2, AP1S1, AP2A1, AP2A2, AP2B1, AP2M1, AP2S1, AP3B1, AP3D1, APAF1, APCS, APEH, APOA1, APOA4, APOD, APOE, APPL1, APPL2, APRT, AQP1, AQP2, AQP7, ARCN1, ARF4, ARF5, ARF6, ARFGEF3, ARHGAP1, ARHGAP18, ARHGAP6, ARHGDIA, ARHGDIB, ARHGEF10L, ARHGEF37, ARL13B, ARL15, ARL3, ARL6, ARL8A, ARL8B, ARMC9, ARPC1A, ARPC1B, ARPC2, ARPC3, ARPC5, ARRB1, ARRDC1, ARSA, ARSF, ASAH1, ASL, ASMTL, ASPA, ASPSCR1, ASRGL1, ASS1, ATG3, ATG5, ATIC, ATP12A, ATP1A1, ATP1B1, ATP4A, ATP5F1A, ATP5F1B, ATP5F1C, ATP5F1D, ATP5MG, ATP5MK, ATP5PB, ATP5PD, ATP5PO, ATP6AP1, ATP6AP2, ATP6V0A1, ATP6V0A4, ATP6V0C, ATP6V0D1, ATP6V0D2, ATP6V1A, ATP6V1B1, ATP6V1B2, ATP6V1C1, ATP6V1C2, ATP6V1D, ATP6V1E1, ATP6V1F, ATP6V1G1, ATP6V1G3, ATP6V1H, ATP8A1, ATP8B1, ATP9A, ATRN, ATXN10, AZGP1, AZU1, B2M, B4GALT1, BACE2, BAG5, BAG6, BAIAP2, BAIAP2L1, BASP1, BAX, BAZ2B, BBOX1, BCAM, BCAS1, BCKDHA, BCO1, BCR, BDH2, BHMT, BHMT2, BKGD, BLVRA, BLVRB, BPHL, BPI, BPIFB1, BPIFB2, BPNT1, BROX, BSG, BST1, BZW1, C11orf52, C12orf75, C16orf89, C1RL, C1orf116, C3, C9, C9orf152, CA2, CA4, CAB39, CAB39L, CACNA2D1, CACYBP, CAD, CADPS2, CALB1, CALML5, CALR, CAMK1, CAMK2D, CAND1, CANX, CAP1, CAPG, CAPN1, CAPN2, CAPN5, CAPN6, CAPN7, CAPNS1, CAPS, CAPZA1, CAPZA2, CAPZB, CARMIL1, CAT, CBR1, CBR3, CC2D1A, CC2D1B, CCM2, CCNY, CCT2, CCT3, CCT4, CCT5, CCT6A, CCT7, CCT8, CD14, CD151, CD177, CD2AP, CD38, CD47, CD55, CD59, CD63, CD81, CD82, CD9, CDC42, CDC42BPB, CDC42SE2, CDC50A, CDC50B, CDH1, CDH16, CDHR2, CDHR5, CEACAM1, CEACAM5, CEACAM6, CEL, CEMIP2, CETP, CFB, CFD, CFI, CFL1, CFL2, CHDH, CHMP1A, CHMP1B, CHMP2A, CHMP2B, CHMP4A, CHMP4B, CHMP4C, CHMP5, CHMP6, CHP1, CIAO3, CIB1, CILK1, CILP2, CKAP5, CKB, CLCN7, CLDN19, CLDN2, CLIC1, CLIC3, CLIC4, CLIC6, CLN5, CLTC, CLTRN, CLU, CMBL, CMPK1, CNDP2, CNN3, CNP, CNTN1, COASY, COBLL1, COL15A1, COL18A1, COL4A2, COL6A1, COL6A3, COMT, COPA, COPB1, COPB2, COPE, COPG1, COPS2, COPS4, COPS5, COPS6, COPS8, COPZ1, CORO1B, CORO1C, COTL1, COX4I1, COX5A, COXFA4, CP, CPE, CPM, CPN2, CPNE1, CPNE3, CPNE4, CPNE5, CPNE8, CPPED1, CPQ, CPT2, CPVL, CR1, CRABP2, CRACR2A, CRB2, CRIM1, CRIP2, CRK, CRKL, CRNN, CROCC, CRYAB, CRYL1, CRYM, CRYZ, CS, CSE1L, CSK, CSNK2B, CSPG4, CSRP1, CST3, CSTA, CSTB, CTBS, CTDSP1, CTDSPL, CTH, CTNNB1, CTPS2, CTSA, CTSC, CTSD, CTSG, CTSH, CTSZ, CTTN, CUBN, CUL1, CUL3, CUL5, CYB561, CYB5A, CYB5R1, CYB5R3, CYBRD1, CYFIP1, CYFIP2, CYRIB, CYSTM1, CZIB, DAB2, DAD1, DAG1, DARS1, DAZAP2, DBI, DBNL, DBT, DCD, DCTN1, DCTN2, DCTN3, DCXR, DDAH1, DDAH2, DDB1, DDC, DDI2, DDOST, DDT, DDX6, DECR1, DENR, DHRS1, DHRS2, DHRS7, DHX32, DHX9, DIAPH1, DIP2A, DIP2B, DIP2C, DLAT, DLD, DLST, DMXL1, DNAH11, DNAH14, DNAJA1, DNAJA2, DNAJB1, DNAJB2, DNAJC11, DNAJC13, DNAJC5, DNM1L, DNM2, DNPEP, DNPH1, DOCK5, DOP1B, DPEP1, DPP3, DPP4, DPP7, DPYS, DRG2, DSG1, DSP, DSTN, DUOX2, DUSP3, DYM, DYNC1H1, DYNC1I2, DYNC1LI1, DYNC1LI2, ECH1, ECHDC1, ECHS1, ECI1, ECPAS, EEA1, EEF1A1, EEF1A2, EEF1D, EEF1G, EEF2, EFEMP1, EFEMP2, EFHD2, EFNB1, EFR3A, EGF, EHD1, EHD3, EHD4, EHHADH, EIF2B1, EIF2B5, EIF2S1, EIF2S3, EIF3A, EIF3B, EIF3E, EIF3F, EIF3H, EIF3I, EIF3L, EIF3M, EIF4A1, EIF4A2, EIF4B, EIF4E, EIF4G1, EIF4H, EIF5B, EIF6, ELAPOR1, ELOB, ELOC, ELP1, ELP2, EML2, ENO1, ENO2, ENO3, ENOPH1, ENOSF1, ENPEP, ENPP3, ENPP6, ENTPD2, EPB41L1, EPHB6, EPHX1, EPHX2, EPRS1, EPS15, EPS8, EPS8L1, EPS8L2, ERGIC1, ERMP1, ERP29, ERP44, ESD, ETF1, ETFA, ETFB, ETFDH, EVPL, EXOC2, EXOC3, EXOC4, EXOC5, EXOC8, EZR, F11, F11R, F2, FABP1, FABP3, FABP5, FAH, FAM114A1, FAM114A2, FAM135A, FAM135B, FAM151A, FAM168A, FAM177A1, FARSB, FASN, FAT4, FBLN2, FBLN5, FBP1, FBXL8, FCGBP, FCN2, FCSK, FDPS, FGA, FGG, FGL2, FH, FKBP1A, FKBP4, FKBP5, FLG, FLG2, FLII, FLNA, FLNB, FLOT1, FLOT2, FN1, FN3K, FNBP1L, FNTA, FOLH1, FREM2, FRK, FTCD, FTH1, FTL, FUCA1, FXYD2, FYCO1, G6PD, GAA, GALC, GALE, GALK1, GALK2, GALM, GALNT18, GALNT7, GAMT, GANAB, GAPDH, GAPVD1, GART, GAS6, GATM, GBE1, GBF1, GC, GCLC, GCN1, GDI1, GDI2, GDPD3, GET3, GFPT1, GFUS, GGACT, GGCT, GGH, GGT1, GHITM, GIPC1, GIPC2, GK, GLB1, GLIPR2, GLO1, GLOD4, GLRX, GLRX3, GLS, GLTP, GLUD1, GLUL, GLYAT, GM2A, GMDS, GMFB, GMPPA, GMPPB, GMPR, GMPR2, GNA11, GNA13, GNA14, GNAI1, GNAI2, GNAI3, GNAO1, GNAQ, GNAS, GNB1, GNB2, GNE, GNG12, GNG5, GNG7, GNL1, GNMT, GNPDA1, GNPNAT1, GNS, GOT1, GOT2, GPC3, GPC4, GPD1, GPD1L, GPHN, GPI, GPM6B, GPR155, GPRC5A, GPRC5B, GPRC5C, GPS1, GPT, GPX1, GPX4, GRB2, GRHPR, GRK2, GSK3B, GSN, GSR, GSS, GSTA2, GSTK1, GSTM2, GSTM3, GSTO1, GSTP1, GSTT1, GSTZ1, GTPBP1, GUK1, GUSB, GYG1, GYS1, HAAO, HADH, HADHA, HADHB, HAGH, HARS1, HBB, HDHD2, HDLBP, HEBP1, HEBP2, HECTD3, HEXA, HEXB, HGD, HGS, HIBADH, HIBCH, HID1, HINT1, HINT3, HIP1R, HK1, HLA-A, HLA-C, HLA-DMB, HMCN1, HMGCL, HMGCS1, HMGCS2, HNMT, HNRNPA2B1, HNRNPK, HNRNPU, HOMER2, HP, HPD, HPGD, HPRT1, HPX, HRAS, HRNR, HS1BP3, HSD11B2, HSD17B10, HSD17B4, HSDL2, HSP90AA1, HSP90AB1, HSP90B1, HSPA12A, HSPA2, HSPA4, HSPA5, HSPA8, HSPA9, HSPB1, HSPD1, HSPE1, HSPG2, HSPH1, HTATIP2, HUWE1, HYAL1, HYOU1, IARS1, IARS2, ICA1, IDE, IDH1, IDH2, IDH3A, IFT172, IFT27, IFT74, IGFALS, IGFBP7, IGLL5, IGSF8, IL1RN, ILK, IMMT, IMPA1, IMPDH2, INPP5A, IPO4, IPO5, IPO7, IPO9, IQGAP1, IQGAP2, IRGQ, ISLR, ISOC1, IST1, ITCH, ITFG1, ITGA3, ITGAM, ITGAV, ITGB1, ITIH3, ITIH4, ITM2B, IVL, JCHAIN, JUP, KALRN, KARS1, KCNJ1, KCTD12, KHK, KIAA0513, KIF12, KIF13B, KIF1A, KIF21A, KIF2A, KIF5B, KIF5C, KIRREL1, KLC2, KLC4, KLK2, KLK3, KNG1, KPNB1, KRAS, KRIT1, KRT1, KRT10, KRT13, KRT14, KRT15, KRT16, KRT17, KRT18, KRT19, KRT2, KRT20, KRT4, KRT5, KRT6A, KRT6B, KRT7, KRT78, KRT8, KRT80, KRT82, KRT84, KRT85, KRT9, LAMA5, LAMB2, LAMC1, LAMP1, LAMP2, LAMTOR1, LAMTOR2, LAMTOR3, LANCL1, LANCL2, LAP3, LARS1, LASP1, LBP, LCAT, LCN1, LCN2, LCP1, LDHA, LDHB, LGALS3, LGALS3BP, LIN7C, LMAN1, LMAN2, LMNA, LMTK2, LNPEP, LPAR3, LPL, LPP, LRATD2, LRBA, LRP2, LRPPRC, LRRC15, LRRC47, LRRC57, LRRFIP1, LRSAM1, LSS, LTA4H, LTF, LYN, LYPLA1, LYPLA2, LYPLAL1, LYZ, LZTFL1, MACROD1, MADD, MAL2, MAN1A1, MAN1C1, MAN2A1, MAN2B1, MAN2B2, MAN2C1, MAOA, MAOB, MAP2K1, MAP2K2, MAP2K4, MAPK1, MAPK3, MAPRE1, MARCKS, MARCKSL1, MASP2, MAT2A, MAT2B, MB, MCCC1, MCCC2, MCTS1, MDH1, MDH2, MEGF8, MELTF, METAP1, MFGE8, MGAM, MGAT1, MGST1, MGST3, MICAL1, MIF, MINDY1, MINK1, MIOX, MITD1, MLPH, MME, MMS19, MMUT, MON2, MPDZ, MPI, MPO, MPST, MRI1, MSN, MSRA, MT-CO2, MTAP, MTARC2, MTCH2, MTHFD1, MTOR, MTPN, MUC1, MUC13, MUC5B, MVB12A, MVK, MVP, MXRA8, MYG1, MYH10, MYH14, MYH9, MYL6, MYO1B, MYO1C, MYO1D, MYO1E, MYO5A, MYO5B, MYO5C, MYO6, MYO7B, MYOF, MYOM1, NAAA, NACA, NAGA, NAGK, NAGLU, NAMPT, NANS, NAP1L1, NAP1L4, NAPA, NAPG, NAPRT, NAPSA, NARS1, NAT1, NAXD, NAXE, NCCRP1, NCKAP1, NCSTN, NDRG1, NDRG2, NDRG3, NDUFB10, NDUFB9, NDUFS1, NDUFS2, NDUFV1, NECTIN2, NEDD4L, NEFH, NEK9, NEU1, NF2, NFASC, NHERF1, NHERF2, NHLRC2, NHSL3, NIBAN1, NIBAN2, NID1, NIT1, NIT2, NNT, NPC1, NPDC1, NPEPPS, NPHS1, NPHS2, NPR3, NQO1, NQO2, NRAS, NRDC, NSF, NSFL1C, NT5C, NT5C2, NT5E, NTPCR, NUDC, NUDT5, NUMA1, NUTF2, OAS2, OCRL, OLA1, OLFM4, OPLAH, OSBP, OTUB1, OXSR1, P2RX4, P4HB, PA2G4, PACS1, PACSIN2, PACSIN3, PAFAH1B1, PAFAH1B2, PAFAH1B3, PAH, PAICS, PAK2, PAK4, PALS1, PARD6B, PARK7, PARP4, PATJ, PBDC1, PBLD, PC, PCBD1, PCBP1, PCBP2, PCCA, PCCB, PCK1, PCK2, PCMT1, PCOLCE, PCYOX1, PCYT2, PDCD10, PDCD4, PDCD6, PDCD6IP, PDE11A, PDGFRB, PDHA1, PDHB, PDIA3, PDIA4, PDIA6, PDLIM2, PDLIM5, PDXK, PDXP, PDZK1, PDZK1IP1, PEA15, PEBP1, PEF1, PEPD, PFAS, PFKFB2, PFKL, PFKM, PFKP, PFN1, PFN2, PGAM1, PGD, PGK1, PGK2, PGLS, PGLYRP1, PGLYRP2, PGM1, PGM2, PGM3, PGRMC1, PHB1, PHB2, PHGDH, PHKB, PHKG2, PHPT1, PHYHD1, PI4KA, PICK1, PIGR, PIK3R1, PIP, PIP4K2C, PITPNA, PKD2, PKLR, PKM, PKN2, PKP1, PLA2G2A, PLA2G7, PLA2R1, PLAU, PLCB3, PLCD1, PLCG2, PLD3, PLEC, PLEKHB2, PLG, PLIN3, PLPBP, PLPP1, PLS1, PLS3, PLSCR1, PLXNB2, PMM2, PMVK, PNKD, PNP, PNPO, PODXL, POF1B, POGK, POLQ, POLR1D, PPA1, PPA2, PPCS, PPIA, PPIB, PPIC, PPL, PPM1A, PPM1H, PPME1, PPP1CA, PPP1CB, PPP1R13L, PPP1R7, PPP2R1A, PPP2R2A, PPP2R5A, PPP3CA, PPP6C, PRCP, PRDX1, PRDX2, PRDX3, PRDX5, PRDX6, PREP, PRKAA1, PRKAA2, PRKACA, PRKAG1, PRKAR1A, PRKAR2A, PRKAR2B, PRKCA, PRKCD, PRKCI, PRKCSH, PRKCZ, PRMT1, PRMT5, PROM1, PROM2, PROZ, PRPS2, PRPSAP1, PRPSAP2, PRSS8, PRUNE2, PRXL2B, PSAP, PSAT1, PSCA, PSMA1, PSMA2, PSMA3, PSMA4, PSMA5, PSMA6, PSMA7, PSMB1, PSMB2, PSMB3, PSMB4, PSMB5, PSMB6, PSMB8, PSMC1, PSMC2, PSMC3, PSMC4, PSMC5, PSMC6, PSMD1, PSMD10, PSMD11, PSMD12, PSMD13, PSMD14, PSMD2, PSMD3, PSMD5, PSMD6, PSMD7, PSMD8, PSME1, PSME2, PSPH, PTER, PTGDS, PTGES3, PTGR1, PTGR2, PTPA, PTPN11, PTPN13, PTPN23, PTPN6, PTPRF, PTPRJ, PTPRO, PTPRS, PTTG1IP, PURA, PYGB, PYGL, PYGM, QDPR, QNG1, QPCT, QPRT, QSOX1, RAB10, RAB11FIP1, RAB13, RAB14, RAB18, RAB19, RAB1A, RAB1B, RAB20, RAB21, RAB23, RAB25, RAB27A, RAB27B, RAB29, RAB2A, RAB2B, RAB33B, RAB34, RAB35, RAB39B, RAB3A, RAB3B, RAB3D, RAB43, RAB4A, RAB5A, RAB5B, RAB5C, RAB6A, RAB7A, RAB8A, RAB8B, RABGAP1, RABGGTA, RABGGTB, RAC1, RACK1, RAD23B, RALA, RALB, RALGAPA2, RALGAPB, RAN, RAP1A, RAP1GDS1, RAPGEF3, RARRES1, RARS1, RASEF, RBP4, RBP5, RDH11, RDX, REEP5, RELA, RENBP, RHCG, RHEB, RHOA, RHOB, RHOC, RHOF, RHOG, RHOJ, RHPN2, RIDA, RIPOR1, RNASE2, RNASET2, RNH1, RNPEP, RO60, ROBO4, ROCK1, RP2, RPL10A, RPL11, RPL12, RPL13, RPL13A, RPL14, RPL18, RPL18A, RPL19, RPL21, RPL22, RPL23, RPL24, RPL27, RPL27A, RPL28, RPL3, RPL31, RPL35A, RPL6, RPL7, RPL7A, RPL8, RPL9, RPLP0, RPLP2, RPN1, RPN2, RPS11, RPS13, RPS15A, RPS16, RPS18, RPS19, RPS2, RPS23, RPS25, RPS3, RPS3A, RPS4X, RPS6, RPS6KA1, RPS6KA3, RPS8, RPS9, RPSA, RRAS, RRAS2, RTCA, RTCB, RTN4, RTRAF, RUVBL1, RUVBL2, S100A10, S100A11, S100A13, S100A14, S100A16, S100A6, S100A8, S100A9, S100P, SAMM50, SBDS, SBSN, SCAMP2, SCARB1, SCARB2, SCCPDH, SCEL, SCFD1, SCIN, SCP2, SCRN1, SCRN2, SDC4, SDCBP, SDCBP2, SDF4, SDHA, SDSL, SEC14L2, SEC22B, SEC23B, SECTM1, SELENBP1, SEMA3C, SEMA5A, SEPTIN7, SEPTIN9, SERINC1, SERINC5, SERPINA1, SERPINA3, SERPINA4, SERPINA5, SERPINB1, SERPINB5, SERPINB6, SERPINC1, SERPIND1, SERPINF1, SERPING1, SFN, SFXN1, SGSH, SGSM3, SGTA, SH3BGRL, SH3BGRL2, SH3BGRL3, SH3BP4, SH3GL1, SH3GLB1, SH3GLB2, SHANK2, SHMT1, SHTN1, SI, SIAE, SIL1, SKIC2, SKIC3, SKIC8, SLAIN2, SLC12A1, SLC12A3, SLC13A2, SLC13A3, SLC15A1, SLC15A2, SLC17A3, SLC1A1, SLC1A5, SLC22A12, SLC22A13, SLC22A2, SLC22A23, SLC22A5, SLC22A6, SLC22A8, SLC23A1, SLC25A1, SLC25A11, SLC25A13, SLC25A3, SLC25A5, SLC25A6, SLC26A2, SLC27A2, SLC2A5, SLC2A9, SLC30A4, SLC30A7, SLC35F2, SLC36A1, SLC36A2, SLC3A1, SLC3A2, SLC44A1, SLC44A2, SLC44A4, SLC47A1, SLC4A4, SLC5A1, SLC5A10, SLC5A12, SLC5A2, SLC5A8, SLC5A9, SLC6A19, SLC6A8, SLC7A2, SLC7A8, SLC9A3, SLCO4C1, SLK, SMIM1, SMIM22, SMIM24, SMIM5, SMO, SMPDL3B, SMS, SNAP23, SNCG, SND1, SNF8, SNRPD3, SNX1, SNX12, SNX17, SNX18, SNX2, SNX27, SNX5, SNX9, SOD1, SOD3, SORD, SPAG9, SPAST, SPON2, SPR, SPRR3, SPTAN1, SPTBN1, SPTBN2, SQOR, SQSTM1, SRC, SRI, SRM, SSH3, ST13, STAM, STAM2, STAMBP, STARD10, STAT1, STAT2, STAT3, STAT6, STEAP2, STEAP4, STIP1, STK10, STK11, STK24, STOM, STOML2, STRADB, STUB1, STX12, STX3, STX7, STXBP1, STXBP2, STXBP5, SUCLA2, SUCLG1, SUCLG2, SUGT1, SULT1C2, SULT2B1, SUSD2, SVIP, SWAP70, SYK, SYNCRIP, SYNGR2, SYPL1, SYT1, SYT7, SYTL1, SYTL2, SYTL4, TACC2, TAGLN2, TALDO1, TAOK1, TAOK2, TAOK3, TARS1, TBC1D10A, TBC1D17, TBC1D4, TBC1D8B, TBC1D9B, TBCA, TBCB, TBCD, TC2N, TCP1, TECPR1, TF, TFG, TGFBR3, TGM2, TGM4, THBS1, THBS4, THOP1, THY1, TIMP1, TJP2, TKFC, TKT, TLN1, TMBIM1, TMC4, TMC5, TMED10, TMED9, TMEM192, TMEM256, TMEM63A, TMOD3, TMPRSS11B, TMPRSS2, TMT1A, TNFSF10, TNXB, TOGARAM1, TOLLIP, TOM1, TOM1L1, TOM1L2, TOMM40, TP53I3, TPI1, TPMT, TPP1, TPP2, TPPP3, TPT1, TRAP1, TREH, TRHDE, TRIM25, TRIM47, TRPM4, TSG101, TSN, TSPAN1, TSPAN3, TSPAN4, TSPAN6, TSPAN8, TST, TSTD1, TTC21B, TTC38, TTC39A, TTLL12, TTN, TTR, TTYH3, TUBA4A, TUBB, TUBB2A, TUBB3, TUBB4B, TUBB6, TUBB8, TUFM, TWF1, TWF2, TXN, TXNDC17, TXNL1, TXNRD1, UAP1, UAP1L1, UBA1, UBA5, UBA6, UBE2K, UBE2L3, UBE2M, UBE2N, UBL3, UBR4, UBXN6, UCHL1, UCHL3, UCHL5, UEVLD, UFM1, UGDH, UGP2, ULK3, UMOD, UMPS, UNC13B, UNC45A, UPB1, UPF1, UPK1A, UPK2, UPK3A, UQCRC1, UQCRC2, USH1C, USO1, USP14, USP47, USP5, USP7, USP9X, VAC14, VAMP2, VAMP3, VAMP5, VAMP8, VARS1, VASN, VASP, VAT1, VAV3, VCL, VCP, VDAC1, VDAC2, VDAC3, VIL1, VIM, VMO1, VNN1, VPS13C, VPS16, VPS18, VPS25, VPS26A, VPS26B, VPS28, VPS29, VPS35, VPS36, VPS37B, VPS37C, VPS37D, VPS4A, VPS4B, VPS9D1, VTA1, VTN, WARS1, WASF2, WASHC1, WASHC4, WASHC5, WASL, WBP2, WDR1, WDR11, WDR7, WWP1, XPNPEP1, XPNPEP2, XPO7, XRCC6, YARS1, YBX1, YES1, YKT6, YWHAB, YWHAE, YWHAG, YWHAH, YWHAQ, YWHAZ, ZC3HAV1, ZDHHC1, ZG16B, ZNRF2

Column: mmc3.xlsx-BCM-Reference_intervals_calculated_from_proteins_detected_in_at_least_10_of_samples_in_BCM_dataset_17_donors_319_urine_proteomes
Caption: derived from combined BCM and BPRC dataset was designated as the tentative pan-human RIs (**Supplementary Table 3**)  Pan-human reference intervals
Genes (1943): A1BG, A2M, A2ML1, AARS1, ABAT, ABCB1, ABCB6, ABCC2, ABCC4, ABCD3, ABCD4, ABHD14B, ABI1, ACAA1, ACAA2, ACAD8, ACADM, ACADS, ACADSB, ACADVL, ACAT1, ACAT2, ACE, ACE2, ACLY, ACO1, ACO2, ACOT11, ACOX1, ACOX3, ACP1, ACP2, ACP3, ACSF2, ACSL1, ACSL3, ACSL4, ACSM2A, ACSM2B, ACSM3, ACSS1, ACSS3, ACTBL2, ACTN1, ACTN4, ACTR1A, ACTR1B, ACTR2, ACTR3, ACY1, ACY3, ADAM10, ADH5, ADH6, AFG3L2, AGL, AGMAT, AGR2, AGRN, AGT, AHCY, AHCYL1, AHNAK, AHSG, AIF1L, AIFM1, AIMP2, AK1, AK2, AK3, AKR1A1, AKR1B1, AKR1B10, AKR1C3, AKR1E2, AKR7A2, AKR7A3, ALAD, ALB, ALDH16A1, ALDH1A1, ALDH1A3, ALDH1B1, ALDH1L1, ALDH1L2, ALDH2, ALDH3A1, ALDH3A2, ALDH3B1, ALDH4A1, ALDH5A1, ALDH6A1, ALDH7A1, ALDH8A1, ALDH9A1, ALDOA, ALDOB, ALDOC, ALOX12, ALOX12B, ALOX15B, ALPL, AMBP, AMN, AMY2A, AMY2B, ANG, ANGPTL2, ANKFY1, ANO6, ANPEP, ANXA1, ANXA11, ANXA13, ANXA2, ANXA3, ANXA4, ANXA5, ANXA6, ANXA7, ANXA9, AOC1, AOX1, AP1B1, AP1G1, AP1M1, AP1M2, AP1S1, AP2A2, AP2B1, AP2M1, AP3B1, APCS, APEH, APMAP, APOA1, APOA4, APOA5, APOC3, APOD, APOE, APOH, APPL1, APPL2, APRT, AQP1, AQP2, AQP7, ARCN1, ARF4, ARF5, ARF6, ARHGAP1, ARHGAP18, ARHGDIA, ARHGDIB, ARHGEF10L, ARL13B, ARL15, ARL3, ARL6, ARL8A, ARL8B, ARMC9, ARPC1A, ARPC1B, ARPC2, ARPC3, ARPC4, ARPC5, ARPC5L, ARRDC1, ARSA, ARSB, ARSF, ARSL, ASAH1, ASL, ASMTL, ASPA, ASPDH, ASRGL1, ASS1, ATIC, ATL3, ATP12A, ATP1A1, ATP1B1, ATP2A2, ATP4A, ATP5F1A, ATP5F1B, ATP5F1C, ATP5MG, ATP5MK, ATP5PB, ATP5PD, ATP5PO, ATP6AP1, ATP6AP2, ATP6V0A1, ATP6V0A4, ATP6V0C, ATP6V0D1, ATP6V0D2, ATP6V1A, ATP6V1B1, ATP6V1B2, ATP6V1C1, ATP6V1C2, ATP6V1D, ATP6V1E1, ATP6V1F, ATP6V1G1, ATP6V1H, ATP8B1, ATP9A, ATRN, AXL, AZGP1, AZU1, B2M, B4GALT1, BAIAP2, BAIAP2L1, BASP1, BBOX1, BCAM, BCAP31, BCAT2, BCKDHA, BCKDHB, BCR, BDH1, BDH2, BGN, BHMT, BHMT2, BIN1, BKGD, BLVRA, BLVRB, BPHL, BPIFB1, BPIFB2, BPNT1, BRI3, BROX, BSG, BST1, BTD, C11orf52, C16orf89, C1QC, C1R, C1RL, C1S, C1orf116, C3, C4A, C5, C7, C8B, C8G, C9, CA1, CA12, CA2, CA4, CAB39, CAB39L, CACNA2D1, CALB1, CALML3, CALR, CAMK2D, CAMP, CAND1, CANX, CAP1, CAPG, CAPN1, CAPN2, CAPN5, CAPN7, CAPNS1, CAPS, CAPZA1, CAPZA2, CAPZB, CARMIL1, CAT, CBR1, CBR3, CC2D1A, CC2D1B, CCDC22, CCNY, CCT2, CCT3, CCT4, CCT5, CCT6A, CCT7, CCT8, CD14, CD151, CD177, CD2AP, CD46, CD55, CD59, CD63, CD81, CD82, CD9, CDC42, CDC42BPB, CDH1, CDH15, CDH16, CDHR2, CDHR5, CEACAM1, CEACAM5, CEACAM6, CEACAM7, CEL, CES2, CETP, CFB, CFD, CFH, CFI, CFL1, CFL2, CHDH, CHID1, CHMP1A, CHMP1B, CHMP2A, CHMP2B, CHMP4A, CHMP4B, CHMP4C, CHMP5, CHMP6, CHP1, CIB1, CILK1, CILP2, CKAP4, CKB, CLCA4, CLDN2, CLEC3B, CLIC1, CLIC3, CLIC4, CLIC5, CLIC6, CLN3, CLTC, CLTRN, CLU, CMAS, CMBL, CMPK1, CNDP2, CNFN, CNN2, CNN3, CNP, CNTN1, COASY, COL15A1, COL18A1, COL4A2, COL6A1, COL6A3, COMT, COPA, COPB1, COPB2, COPE, COPG1, COPS4, COQ9, CORO1A, CORO1B, CORO1C, COTL1, COX4I1, COX5A, COX5B, COX6C, COX7A2, COX7A2L, COXFA4, COXFA4L3, CP, CPE, CPM, CPN2, CPNE1, CPNE3, CPNE5, CPNE6, CPNE8, CPPED1, CPQ, CPT1A, CPT2, CPVL, CPXM2, CR1, CRABP2, CRAT, CRB2, CRIM1, CRIP2, CRISP3, CRK, CRKL, CRNN, CROCC, CROT, CRYAA, CRYAB, CRYL1, CRYM, CRYZ, CS, CSK, CSNK1A1, CSPG4, CSPP1, CSRP1, CST3, CSTA, CSTB, CTDSP1, CTH, CTNNA1, CTNNB1, CTNND1, CTSA, CTSB, CTSC, CTSD, CTSG, CTSH, CTSZ, CTTN, CUBN, CUL3, CXCL12, CYB5A, CYB5R1, CYB5R3, CYBRD1, CYC1, CYFIP1, CYFIP2, CYRIB, CYS1, CYSRT1, CYSTM1, DAB2, DAD1, DAG1, DARS1, DARS2, DBI, DBNL, DBT, DCDC2, DCTN1, DCTN2, DCXR, DDAH1, DDAH2, DDB1, DDC, DDOST, DDR1, DDT, DDX1, DDX17, DDX6, DECR1, DERA, DGLUCY, DHRS1, DHRS2, DHRS7, DHRS9, DHX9, DIAPH1, DIAPH2, DIP2A, DIP2B, DIP2C, DLAT, DLD, DLST, DMGDH, DNAJA1, DNAJA2, DNAJB1, DNAJC11, DNAJC13, DNASE1, DNM1L, DNM2, DNM3, DNPEP, DNPH1, DOP1B, DPEP1, DPP3, DPP4, DPP6, DPP7, DPT, DPYS, DPYSL2, DSC2, DSC3, DSG1, DSG3, DSP, DSTN, DUOX2, DUSP14, DUSP3, DYNC1H1, DYRK2, EBP, ECH1, ECHDC1, ECHDC2, ECHDC3, ECHS1, ECI1, ECI2, ECM1, EDIL3, EEF1A1, EEF1D, EEF1E1, EEF1G, EEF2, EFEMP1, EFEMP2, EFNB1, EGF, EHD1, EHD3, EHD4, EHHADH, EIF2S1, EIF2S3, EIF3A, EIF3B, EIF3D, EIF3E, EIF3F, EIF3L, EIF3M, EIF4A1, EIF4A2, EIF4A3, EIF4E, EIF5, EIF6, ELANE, ELOB, EML2, EMP1, ENDOU, ENO1, ENO3, ENOSF1, ENPEP, ENPP3, ENPP6, EPCAM, EPHB4, EPHB6, EPHX1, EPHX2, EPPK1, EPRS1, EPS8, EPS8L1, EPS8L2, ERGIC1, ERLIN2, ERMP1, ERO1A, ERP29, ERP44, ESD, ESYT1, ETF1, ETFA, ETFB, ETFDH, ETHE1, EVPL, EXOC5, EZR, F11, F11R, F2, F7, F9, FABP1, FABP3, FABP5, FAH, FAHD1, FAM151A, FAM3C, FARSB, FASN, FAT4, FBLN1, FBLN5, FBLN7, FBP1, FCGBP, FCN2, FECH, FERMT2, FGA, FGB, FGG, FGL2, FH, FKBP1A, FKBP4, FLG, FLG2, FLII, FLNA, FLNB, FLOT1, FLOT2, FMO1, FN1, FN3K, FOLH1, FOLR1, FREM2, FRK, FSCN1, FTCD, FTH1, FTL, FUCA1, FUCA2, G6PD, GAA, GAL3ST1, GALC, GALE, GALK1, GALK2, GALM, GALNS, GALNT18, GAMT, GANAB, GAPDH, GAPDHS, GART, GAS6, GATD1, GATD3, GATM, GBA1, GBE1, GBP6, GC, GCA, GCDH, GCN1, GDA, GDI1, GDI2, GDPD3, GET3, GFPT1, GFUS, GGACT, GGCT, GGH, GGT1, GGT6, GHDC, GHITM, GIPC1, GIPC2, GK, GLA, GLB1, GLG1, GLIPR2, GLMP, GLO1, GLOD4, GLRX, GLS, GLTP, GLUD1, GLUL, GLYAT, GM2A, GMDS, GMPPA, GMPPB, GMPR2, GNA11, GNA13, GNAI1, GNAI2, GNAI3, GNAQ, GNAS, GNB1, GNB2, GNG12, GNG5, GNG7, GNPDA1, GNS, GOT1, GOT2, GP5, GPC1, GPC3, GPC4, GPD1, GPD1L, GPD2, GPI, GPR155, GPRC5A, GPRC5B, GPRC5C, GPT, GPX1, GPX3, GPX4, GRB2, GRHPR, GRINA, GRTP1, GSDMA, GSN, GSR, GSS, GSTA1, GSTA2, GSTK1, GSTM1, GSTM2, GSTM3, GSTO1, GSTP1, GSTT1, GSTZ1, GUK1, GUSB, GYS1, H1-0, HAAO, HACL2, HADH, HADHA, HADHB, HAGH, HAO2, HBB, HBD, HDAC6, HDDC2, HDHD2, HDHD3, HDLBP, HEBP1, HEBP2, HEXA, HEXB, HGD, HGS, HIBADH, HIBCH, HINT1, HINT2, HINT3, HIP1R, HK1, HLA-A, HLA-C, HLA-DRA, HLA-DRB1, HMCN1, HMGCL, HMGCS1, HMGCS2, HMOX1, HMOX2, HNRNPA1, HNRNPA2B1, HNRNPC, HNRNPD, HNRNPH2, HNRNPK, HNRNPL, HNRNPM, HNRNPU, HOGA1, HP, HPCAL1, HPD, HPGD, HPN, HPRT1, HPX, HRAS, HRG, HRNR, HS1BP3, HSD11B2, HSD17B10, HSD17B12, HSD17B4, HSD17B8, HSDL2, HSP90AA1, HSP90AB1, HSP90B1, HSPA12A, HSPA12B, HSPA2, HSPA4, HSPA4L, HSPA5, HSPA8, HSPA9, HSPB1, HSPD1, HSPE1, HSPG2, HTRA1, HUWE1, HYAL1, HYOU1, IAH1, IARS1, IDE, IDH1, IDH2, IDH3A, IDH3B, IFT172, IGF2R, IGFALS, IGFBP7, IGLL5, IGSF8, IL18, IL1RN, IL36A, ILF2, IMMT, IMPA2, IMPDH2, INHBE, INPP5E, IQGAP1, IQGAP2, ISLR, ISOC1, ISOC2, IST1, ITCH, ITFG1, ITGA2, ITGA3, ITGAM, ITGAV, ITGB1, ITGB2, ITIH1, ITIH3, ITIH4, ITIH5, ITLN1, ITM2B, IVD, IVL, JCHAIN, JUP, KALRN, KCTD12, KHK, KIF12, KIF13B, KIF3A, KIF5B, KIFAP3, KL, KLC4, KLK10, KLK12, KLK13, KLK3, KMO, KNG1, KPNA4, KPNB1, KRAS, KRIT1, KRT1, KRT10, KRT13, KRT14, KRT15, KRT16, KRT17, KRT18, KRT19, KRT2, KRT20, KRT4, KRT5, KRT6A, KRT6B, KRT7, KRT74, KRT76, KRT77, KRT78, KRT8, KRT80, KRT82, KRT9, KYAT3, L3HYPDH, LAMA5, LAMB2, LAMC1, LAMP1, LAMP2, LAMTOR1, LANCL1, LAP3, LARS1, LASP1, LBP, LCAT, LCN2, LCP1, LDHA, LDHB, LETM1, LGALS3, LGALS3BP, LIN7C, LLGL2, LMAN1, LMAN2, LMNA, LMO7, LONP1, LPL, LRBA, LRP2, LRPPRC, LRRC15, LRRC47, LRRC57, LRRK2, LSR, LTA4H, LTF, LY6D, LYN, LYPLA1, LYPLA2, LYPLAL1, LYZ, MAB21L4, MACROD1, MACROH2A1, MAL2, MAN1A1, MAN1C1, MAN2A1, MAN2A2, MAN2B1, MAN2B2, MAOA, MAOB, MAP2K2, MAPK1, MAPK13, MAPK3, MARCHF2, MARCKS, MASP2, MAT2A, MAT2B, MBTPS1, MCCC1, MCCC2, MCTS1, MDH1, MDH2, ME1, MEAK7, MEGF8, MELTF, MEMO1, METAP1, MFAP4, MFGE8, MGAM, MGAT1, MGAT5, MGLL, MGP, MGST1, MGST3, MICAL1, MIF, MINDY1, MINK1, MIOX, MITD1, MLEC, MME, MMP9, MMRN2, MMUT, MNDA, MPI, MPO, MPST, MRGPRF, MRI1, MSN, MSRA, MT-CO2, MTCH2, MTHFD1, MTPN, MUC1, MUC13, MUC21, MUC5B, MVB12A, MVB12B, MVD, MVK, MVP, MXRA5, MXRA8, MYH10, MYH14, MYH9, MYL6, MYLK, MYO15A, MYO1B, MYO1C, MYO1D, MYO5B, MYO6, MYOC, MYOF, NAAA, NACA, NAGA, NAGK, NAGLU, NAMPT, NANS, NAP1L4, NAPA, NAPG, NAPRT, NAPSA, NARS1, NAT8, NAXE, NBEAL2, NCCRP1, NCKAP1, NCSTN, NDRG1, NDRG2, NDUFA10, NDUFA11, NDUFA12, NDUFA9, NDUFB10, NDUFB4, NDUFB9, NDUFS1, NDUFS2, NDUFS3, NDUFS7, NDUFS8, NDUFV1, NDUFV2, NEBL, NECTIN2, NECTIN4, NEDD4L, NEU1, NF2, NFASC, NHERF1, NHERF2, NHLRC3, NIBAN1, NIBAN2, NID1, NIPSNAP1, NIPSNAP2, NIT1, NIT2, NNT, NONO, NPC1, NPC2, NPEPPS, NPHS1, NPHS2, NPNT, NPR3, NQO1, NQO2, NRAS, NSDHL, NSF, NSFL1C, NT5C, NT5C2, NT5E, NUCB1, NUMA1, NUTF2, OAF, OGDH, OLA1, OLFM4, OPLAH, ORM1, OSCAR, OSTF1, OTUB1, OXCT1, OXSR1, P2RX4, P4HB, PA2G4, PACSIN2, PACSIN3, PAFAH1B1, PAFAH1B2, PAFAH1B3, PAH, PAICS, PAK4, PALM, PALS1, PAPPA2, PAPSS2, PARD6B, PARK7, PARP4, PATJ, PBLD, PC, PCBD1, PCBP1, PCBP2, PCCA, PCCB, PCDH12, PCDHGC3, PCK1, PCK2, PCMT1, PCOLCE, PCYOX1, PCYT2, PDCD10, PDCD6, PDCD6IP, PDE12, PDGFRB, PDHA1, PDHB, PDIA3, PDIA4, PDIA6, PDLIM1, PDLIM2, PDLIM5, PDXK, PDXP, PDZK1, PDZK1IP1, PEBP1, PEBP4, PEF1, PEPD, PERP, PFKL, PFKM, PFKP, PFN1, PFN2, PGAM1, PGAP6, PGD, PGK1, PGLS, PGLYRP1, PGLYRP2, PGM1, PGM2, PGM3, PGRMC1, PGRMC2, PHB1, PHB2, PHGDH, PHPT1, PHYHD1, PIGR, PIP, PIP4P1, PKD1, PKD2, PKHD1, PKLR, PKM, PKN2, PKP1, PKP3, PLA2G4D, PLA2R1, PLAU, PLBD1, PLCD1, PLCG2, PLD3, PLEC, PLEKHB2, PLG, PLIN3, PLLP, PLOD1, PLOD3, PLP2, PLPBP, PLPP1, PLPPR1, PLS1, PLS3, PLSCR1, PLSCR4, PLXNB2, PMVK, PNP, PNPO, PODXL, POF1B, POMGNT1, POR, PPA1, PPA2, PPCS, PPIA, PPIB, PPIC, PPIF, PPL, PPP1CA, PPP1CB, PPP1R21, PPP1R7, PPP2R1A, PPP2R2A, PPP6C, PPT1, PRCP, PRDX1, PRDX2, PRDX3, PRDX5, PRDX6, PREP, PRG2, PRKAA1, PRKAA2, PRKAB1, PRKAG1, PRKAR1A, PRKAR2A, PRKCA, PRKCD, PRKCI, PRKCSH, PRKCZ, PRKDC, PRMT5, PROCR, PRODH2, PROM1, PROM2, PROZ, PRSS23, PRSS8, PRTN3, PRXL2A, PRXL2B, PSAP, PSAT1, PSCA, PSMA1, PSMA2, PSMA3, PSMA4, PSMA5, PSMA6, PSMB1, PSMB2, PSMB3, PSMB4, PSMB5, PSMB6, PSMB8, PSMC1, PSMC2, PSMC3, PSMC4, PSMC5, PSMC6, PSMD1, PSMD11, PSMD12, PSMD13, PSMD14, PSMD2, PSMD3, PSMD5, PSMD6, PSMD7, PSMD8, PSME1, PSME2, PTBP1, PTER, PTGDS, PTGES3, PTGR1, PTGR2, PTK6, PTPA, PTPN11, PTPN13, PTPN23, PTPN6, PTPRJ, PTPRO, PTPRS, PTTG1IP, PVALB, PYGB, PYGL, QDPR, QPCT, QPRT, QSOX1, RAB10, RAB11FIP1, RAB11FIP5, RAB12, RAB13, RAB14, RAB17, RAB18, RAB1A, RAB1B, RAB21, RAB22A, RAB23, RAB25, RAB27A, RAB27B, RAB29, RAB2A, RAB32, RAB33B, RAB34, RAB35, RAB3A, RAB3B, RAB3D, RAB43, RAB4A, RAB5A, RAB5B, RAB5C, RAB6A, RAB7A, RAB8A, RAB8B, RABGGTA, RAC1, RAC2, RACK1, RALA, RALB, RAN, RAP1A, RAP1GDS1, RAP2B, RAPGEF3, RARRES2, RARS1, RBKS, RBP4, RBP5, RDH11, RDH12, RDX, RENBP, RETN, RGN, RHCG, RHOA, RHOB, RHOC, RHOF, RHOG, RHPN2, RIDA, RILPL2, RIPOR1, RNASE2, RNASE4, RNASE6, RNASET2, RNF13, RNH1, RNPEP, ROBO4, RP2, RPL10A, RPL11, RPL12, RPL13, RPL14, RPL15, RPL18, RPL18A, RPL21, RPL22, RPL23, RPL24, RPL27, RPL27A, RPL3, RPL30, RPL35, RPL37A, RPL4, RPL5, RPL6, RPL7, RPL7A, RPL8, RPL9, RPLP0, RPLP1, RPN1, RPN2, RPS11, RPS12, RPS13, RPS15A, RPS16, RPS18, RPS19, RPS2, RPS20, RPS23, RPS24, RPS25, RPS3, RPS3A, RPS4X, RPS5, RPS6, RPS6KA3, RPS7, RPS8, RPS9, RPSA, RRAS, RRAS2, RTCA, RTCB, RTKN, RTN4, RUVBL1, RUVBL2, S100A10, S100A11, S100A14, S100A16, S100A6, S100A8, S100A9, S100P, SACK1H, SACM1L, SAMD9, SAMHD1, SAMM50, SAT2, SBDS, SCAMP2, SCARB2, SCCPDH, SCEL, SCFD1, SCIN, SCP2, SCPEP1, SCRN1, SCRN2, SDCBP, SDCBP2, SDHA, SDHB, SDR16C5, SDR9C7, SDSL, SEC13, SEC14L2, SEC22B, SEC23B, SEC24C, SEC31A, SECTM1, SELENBP1, SEMA5A, SEMG1, SEMG2, SEPTIN11, SEPTIN7, SEPTIN9, SERPINA1, SERPINA3, SERPINA4, SERPINA5, SERPINA6, SERPINA7, SERPINB1, SERPINB12, SERPINB13, SERPINB2, SERPINB3, SERPINB4, SERPINB5, SERPINB6, SERPINC1, SERPIND1, SERPINF1, SERPINF2, SERPING1, SF3B3, SFN, SFPQ, SFRP1, SFXN1, SFXN3, SGPL1, SGSH, SH3BGRL, SH3BGRL3, SH3BP4, SH3GL1, SH3GLB2, SHANK2, SHMT1, SHMT2, SHPK, SI, SIAE, SKIC3, SLC11A2, SLC12A1, SLC12A3, SLC13A2, SLC13A3, SLC15A2, SLC17A3, SLC17A5, SLC1A1, SLC1A5, SLC22A11, SLC22A12, SLC22A13, SLC22A2, SLC22A4, SLC22A5, SLC22A6, SLC22A8, SLC23A1, SLC25A1, SLC25A10, SLC25A11, SLC25A12, SLC25A13, SLC25A24, SLC25A3, SLC25A4, SLC25A5, SLC25A6, SLC26A4, SLC27A2, SLC2A1, SLC2A2, SLC2A5, SLC2A9, SLC30A7, SLC31A1, SLC34A1, SLC35F6, SLC36A2, SLC3A1, SLC3A2, SLC44A1, SLC44A2, SLC44A4, SLC47A1, SLC4A1, SLC4A4, SLC5A1, SLC5A10, SLC5A11, SLC5A12, SLC5A2, SLC5A9, SLC6A19, SLC7A8, SLCO4C1, SLK, SMIM24, SMIM5, SMO, SMPD1, SMPDL3B, SMS, SNAP23, SNCG, SND1, SNF8, SNX1, SNX12, SNX18, SNX2, SNX27, SNX3, SNX4, SNX5, SNX9, SOD1, SOD2, SOD3, SORD, SORL1, SPAG9, SPAST, SPINT2, SPON2, SPP1, SPP2, SPPL2A, SPR, SPRR3, SPRYD4, SPTAN1, SPTBN1, SPTBN2, SQOR, SRC, SRI, SSH3, SSR4, ST13, ST3GAL6, STAM2, STAMBP, STARD10, STARD9, STAT1, STAT3, STEAP4, STIP1, STK11, STK24, STOM, STOML2, STRADB, STT3A, STUB1, STX3, STX7, STXBP1, STXBP2, STXBP3, STXBP4, SUCLA2, SUCLG1, SUCLG2, SUCNR1, SULT1A1, SULT1C2, SULT2B1, SUN2, SURF4, SUSD2, SVIP, SYNGR2, SYPL1, SYTL1, TAGLN2, TALDO1, TAOK1, TAOK3, TAPBP, TARDBP, TARS1, TBC1D10A, TBC1D17, TBC1D24, TBCD, TCN2, TCP1, TECR, TF, TFG, TFRC, TGFBR3, TGM1, TGM2, TGM4, THBS1, THBS4, THEM6, THY1, TIMP1, TJP2, TKFC, TKT, TLN1, TLR3, TM7SF3, TMBIM1, TMCO1, TMED10, TMED9, TMEM192, TMEM256, TMEM33, TMEM43, TMEM52B, TMEM63A, TMOD3, TMPRSS11B, TMPRSS11D, TMPRSS11E, TMPRSS2, TMT1A, TNXB, TOGARAM1, TOLLIP, TOM1, TOM1L1, TOM1L2, TOMM40, TOMM70, TP53I3, TPI1, TPMT, TPP1, TPP2, TPRG1, TPST2, TPT1, TRAP1, TREH, TRHDE, TRIM16, TRIM25, TRIM29, TRIM47, TRIP10, TRPV5, TSG101, TSPAN1, TSPAN3, TSPAN4, TSPO, TST, TSTD1, TTC38, TTLL12, TTR, TTYH3, TUBA1C, TUBA4A, TUBB, TUBB2A, TUBB4A, TUBB4B, TUBB6, TUBB8, TUFM, TWF1, TWF2, TXN, TXNDC17, TXNDC5, TXNL1, TXNRD1, TYMP, UAP1L1, UBA1, UBA6, UBE2K, UBE2L3, UBE2N, UBL3, UBR4, UBXN6, UCHL1, UCHL3, UEVLD, UFL1, UGDH, UGGT1, UGP2, UGT1A6, UGT1A9, UGT2B7, ULK3, UMOD, UNC45A, UPB1, UPK1A, UPK1B, UPK2, UPK3A, UPK3B, UPP1, UQCRC1, UQCRC2, UQCRFS1, UQCRQ, USO1, USP14, USP5, USP9X, VAPA, VARS1, VASN, VAT1, VAV3, VCL, VCP, VDAC1, VDAC2, VDAC3, VIL1, VIM, VMO1, VNN1, VPS25, VPS26A, VPS28, VPS29, VPS33A, VPS35, VPS36, VPS37B, VPS37C, VPS37D, VPS4A, VPS4B, VPS9D1, VTA1, VTN, VWA1, WARS1, WASF2, WASHC4, WASHC5, WASL, WBP2, WDR1, XPNPEP1, XPNPEP2, XPNPEP3, XRCC5, XRCC6, XYLB, YES1, YKT6, YWHAB, YWHAE, YWHAG, YWHAH, YWHAQ, YWHAZ, ZDHHC1, ZG16, ZG16B, ZMPSTE24, ZNF185
